Paper: PMC11561668
Source: Rummagene, which extracts columns of genes from supplementary tables. Genes are given as human symbols even where the study used another organism, and not in the table's order.

Column: ACEL-23-e14271.nxml-TABLE_2-Nearest_gene; ACEL-23-e14271-s001.xlsx-Table_S10-Unnamed_9
Genes (10): APOC1, BIN1, CLU, ECE1, HBEGF, INPP5D, KDM4B, SCARB1, SEMA4D, SORL1

Column: ACEL-23-e14271-s001.xlsx-Table_S12-Unnamed_13
Genes (31): APBB3, APOC1, APOE, ATP5MF, BCAM, BCL3, BIN1, CBLC, CKM, CLU, CYP3A5, CYP3A7, ECE1, FSIP2, HBEGF, INPP5D, KDM4B, MARK4, NECTIN2, RELB, SCARB1, SEMA4D, SLC4A9, SORL1, SRA1, TOMM40, UHRF1, XKR9, ZBED8L, ZKSCAN5, ZNF789

Column: ACEL-23-e14271-s001.xlsx-Table_S13-Unnamed_5
Genes (5): APOE, FSIP2, TOMM40, ZBED8L, ZNF789

Column: ACEL-23-e14271-s001.xlsx-Table_S14-Unnamed_1
Genes (7): ACVR1C, CYTIP, ERMN, GALNT5, GPD2, KCNJ3, NR4A2

Column: ACEL-23-e14271-s001.xlsx-Table_S14-Unnamed_8
Genes (8): ACVR1C, CYTIP, ERMN, FNDC3A, GALNT5, GPD2, KCNJ3, NR4A2

Column: ACEL-23-e14271-s001.xlsx-Table_S15-Unnamed_1
Genes (174): ALPL, ANKHD1, ANKHD1-EIF4EBP3, AP4M1, APBB3, APOC1, APOC2, APOC4, APOE, ARPC1A, ARPC1B, ARRDC5, ATP5MF, ATP5MF-PTCD1, AZGP1, BCAM, BCL3, BIN1, BLID, BLOC1S3, BUD31, CADM4, CALCRL, CBLC, CCDC25, CD14, CD38, CDC42, CEACAM16, CEACAM19, CHRNA2, CKM, CKS2, CLASRP, CLPTM1, CLRN2, CLU, CNPY4, COPS6, CPSF4, CYP27C1, CYP3A4, CYP3A43, CYP3A5, CYP3A7, CYSTM1, DCAF16, DIAPH1, DIRAS2, DND1, DUSP19, ECE1, EIF4EBP3, ELP3, EML2, EPHX2, ERCC2, ERCC3, ESCO2, EXOC3L2, EYA1, FAM171B, FAM184B, FEM1A, FOSB, FSIP2, GADD45G, GJC3, GRIK4, HARS1, HARS2, HBEGF, HP1BP3, IGSF23, IK, INPP5D, ITGAV, KDM4B, KLC3, LACTB2, LAMTOR4, LAP3, LCORL, LYPD5, MAP3K2, MARK4, MCM7, MED28, MEPCE, MSC, MYDGF, NCAPG, NCOA2, NDUFA2, NECTIN2, NEU2, NGEF, NRG2, NUGGC, NUP35, OR2AE1, PBK, PCDHA2, PDAP1, PFDN1, PILRA, PLIN3, PLOD3, PNOC, POLR1G, PPP1R13L, PPP1R37, PROC, PTCD1, PTK2B, PTPRS, PVR, QDPR, RAP1GAP, RELB, RPL36, SAFB, SAFB2, SC5D, SCARB1, SECISBP2, SEMA4D, SFT2D3, SHC3, SLC35A4, SLC4A9, SLCO5A1, SLIT2, SNORC, SORL1, SRA1, SYK, TAF6, TICAM1, TMCO6, TOMM40, TRAPPC6A, TRIM35, TRIM4, TRPA1, TRPM8, TRRAP, USP48, WDR55, XKR9, ZBED8L, ZC3H15, ZCWPW1, ZKSCAN1, ZKSCAN5, ZMAT2, ZNF112, ZNF155, ZNF221, ZNF225, ZNF230, ZNF233, ZNF235, ZNF283, ZNF3, ZNF394, ZNF428, ZNF655, ZNF789, ZNF804A, ZNHIT1, ZSCAN21, ZSCAN25, ZSWIM2

Column: ACEL-23-e14271-s001.xlsx-Table_S15-Unnamed_8
Genes (175): ALPL, ANKHD1, ANKHD1-EIF4EBP3, AP4M1, APBB3, APOC1, APOC2, APOC4, APOE, ARPC1A, ARPC1B, ARRDC5, ATP5MF, ATP5MF-PTCD1, AZGP1, BCAM, BCL3, BIN1, BLID, BLOC1S3, BUD31, CADM4, CALCRL, CBLC, CCDC25, CD14, CD38, CDC42, CEACAM16, CEACAM19, CHRNA2, CKM, CKS2, CLASRP, CLPTM1, CLRN2, CLU, CNPY4, COPS6, CPSF4, CYP27C1, CYP3A4, CYP3A43, CYP3A5, CYP3A7, CYSTM1, DCAF16, DIAPH1, DIRAS2, DND1, DUSP19, ECE1, EIF4EBP3, ELP3, EML2, EPHX2, ERCC2, ERCC3, ESCO2, EXOC3L2, EYA1, FAM171B, FAM184B, FEM1A, FNDC3A, FOSB, FSIP2, GADD45G, GJC3, GRIK4, HARS1, HARS2, HBEGF, HP1BP3, IGSF23, IK, INPP5D, ITGAV, KDM4B, KLC3, LACTB2, LAMTOR4, LAP3, LCORL, LYPD5, MAP3K2, MARK4, MCM7, MED28, MEPCE, MSC, MYDGF, NCAPG, NCOA2, NDUFA2, NECTIN2, NEU2, NGEF, NRG2, NUGGC, NUP35, OR2AE1, PBK, PCDHA2, PDAP1, PFDN1, PILRA, PLIN3, PLOD3, PNOC, POLR1G, PPP1R13L, PPP1R37, PROC, PTCD1, PTK2B, PTPRS, PVR, QDPR, RAP1GAP, RELB, RPL36, SAFB, SAFB2, SC5D, SCARB1, SECISBP2, SEMA4D, SFT2D3, SHC3, SLC35A4, SLC4A9, SLCO5A1, SLIT2, SNORC, SORL1, SRA1, SYK, TAF6, TICAM1, TMCO6, TOMM40, TRAPPC6A, TRIM35, TRIM4, TRPA1, TRPM8, TRRAP, USP48, WDR55, XKR9, ZBED8L, ZC3H15, ZCWPW1, ZKSCAN1, ZKSCAN5, ZMAT2, ZNF112, ZNF155, ZNF221, ZNF225, ZNF230, ZNF233, ZNF235, ZNF283, ZNF3, ZNF394, ZNF428, ZNF655, ZNF789, ZNF804A, ZNHIT1, ZSCAN21, ZSCAN25, ZSWIM2
